Source: Rummagene, which extracts columns of genes from supplementary tables. Genes are given as human symbols even where the study used another organism, and not in the table's order.

Genes (10): ATP5PF, F10, F11, F12, F2, F3, F5, F7, F8, F9
Column: 41598_2025_Article_85763.nxml-Table_1-Configuration_number

Paper: PMC11742056
